Paper: PMC5958187
Gene lists read by software from the paper's tables and supplementary files (Rummagene). Names were converted to human gene symbols, whatever the organism studied; row order is not kept.

Column: fmicb-09-00837.nxml--Formulae
Caption: Table **3**  Bio-adhesion parameters of the prepared medicated buccal filmsF7F8F9F10F11
Genes (5): F8, F7, F11, F10, F9
